Paper: PMC8079361 (part 2 of 4)
Source: Rummagene, which extracts columns of genes from supplementary tables. Genes are given as human symbols even where the study used another organism, and not in the table's order.

Column: 42003_2021_2024_MOESM7_ESM.xlsx-Supplementary_Data_4-Supplementary_Data_4_Differentially_expressed_genes
Caption: in the lymph nodes. To enrich cancer-specific gene fusions and isoforms, a panel of 21**4**  Supplementary Data 4
Genes (2380): PPP2R3B, TMEM14A, DPP4, PPP1CA, COQ3, RFC1, FANCD2OS, RNF170, EID2, DMBT1, TFIP11, LRFN4, TUT7, CCL24, CD79B, STX6, C11orf71, PPP1R3E, LEMD1, GALT, HSD17B8, UCHL1, CCR7, LRRC75A, PACRGL, ZNF454, ZNF57, CARD10, LOC728743, IQGAP2, CHLSN, ZGLP1, TPD52L1, TBC1D23, PTPRO, AS3MT, NFIX, SERPINB9, MLLT3, RC3H2, IER5L, SUMF1, AEBP2, ARHGAP17, SPATA21, CAVIN3, EXD3, EFCAB11, GALNT1, PKHD1L1, MMP25, NKAP, LGMN, CCDC107, LZIC, TESC, ZNF410, VIL1, RHPN1, TMEM175, BIRC5, USP54, TMEM161A, ZNF836, LONRF1, UTP14C, PATL2, ZNF251, TRMT9B, NUP54, TFPI, FUOM, SPATA7, HAAO, GTF3A, USP47, KCTD10, TP53INP1, CRLF3, PLAAT4, CAMKK2, HLA-DPB1, RAC1, MAP3K6, PRADC1, FOXA1, IFIT3, ENTPD4, C2orf72, KIF12, FOXJ1, CARD16, MECOM, NUDT3, MEF2D, PARP10, PRDM11, TRIM3, SPINT2, SRRT, NUF2, PTAR1, HOXD13, LAMA5, NDUFAF4, CELF1, CHST6, ZBTB6, PTPRH, C10orf143, EBF4, FXYD1, MTPN, ISOC1, SKA3, DNAH9, GAL3ST2, ATP11B, PSAT1, EVI2B, PXMP2, HMG20B, RCN3, GDPD1, TRIM45, MIPOL1, STAT1, FLOT2, ATM, CHFR, NABP1, GGT6, SLC35C1, CRY2, MAGIX, MICALL2, C8orf33, GPLD1, RBM45, ARMC7, MTMR4, SIKE1, CXCR5, SLC7A14, AP3S2, KIF23, TDG, MSN, PUM1, C21orf58, HSD17B7, CDH5, TIPE3, PLRG1, SDR16C5, EDRF1, RFXANK, RNF141, PROSER2, SPSB3, ACD, ABHD11, EDN2, VIPR1, EBI3, INTS3, TOP2B, PRLR, PDPK1, SECTM1, PGF, TZMP1, BTD, KLK10, PDZD7, NUDT13, G6PC3, SFI1, YBEY, STAG3, RTL8C, CCN3, CYB561A3, PAGR1, MRPS10, IFNAR2, TPH1, RBM19, PDE6D, BRAP, RHBDL1, ZNF362, EEF1G, DNALI1, PTPRCAP, C12orf56, DGKA, MED28, LRRC42, CST7, LPCAT1, SEL1L, GFM1, TMEM204, PPP4R3B, MMP17, OTOP2, NFKBIB, SLC25A13, NHLRC1, ZFPL1, SOX12, ZFP69B, MAF, TYW2, CXorf65, HDIP1, SLC48A1, RNF227, CDK1, AQP3, MZT1, PIK3R3, RCBTB1, LEPROT, COL4A2, CLDND1, YARS1, BOD1, JRK, ARAP3, PRKAB2, NEO1, BRPF3, CYREN, PIGH, METTL4, DICER1, SIRT5, NAT2, CIPC, MAIP1, GNA14, TWF2, PXMP4, RBBP8, GPR108, EIF1AD, KAT7, GMFB, HIPK2, PAK1, IL4I1, FOXF1, PPP2R5B, EEF1AKMT1, AACS, KCTD20, NLRX1, ORC3, SPRYD7, HK2, PLEKHO2, MFAP4, C1orf35, AKR1B1, ITGB4, MUC12, ORC1, BCL9, ARHGEF2, SPDL1, ALS2, MAOA, MARK1, THAP12, ADAMTSL1, UGT2B17, TAOK1, DNAJC25-GNG10, FAN1, ARID4B, TGDS, ZNF668, GSR, TUBA1A, ZNF766, ATXN1L, MMP2, TOB2, USF1, MICOS13, RAVER2, PF4, B4GALT7, TMEM267, C6orf136, MYNN, DAND5, ZNF335, POLR1B, CDC6, ZNF408, PRXL2C, COPA, ASIC2, GALNT5, PIK3C2A, B3GNT3, FBXL3, PAFAH1B1, NAF1, MTHFR, ILDR1, GLG1, TLK2, ITCH, CD27, OSMR, XRCC1, FHIP1B, RAB35, TNKS2, PACS2, DPT, PAFAH1B3, RETNLB, SNURF, GOLM2, KCNMA1, SLC29A1, ZNF700, UBE2D4, ZNF37A, PACS1, GGA3, ETF1, UMAD1, HCCS, ADAT2, ZNF580, EIF2D, APC, ARHGEF37, UTP3, NPRL2, UFL1, NUDT4B, CMC4, CSRNP3, ABCC6, SESTD1, PDE6A, SPTBN1, PRPSAP1, ELMO3, DDX28, SLC25A33, ZNF326, DNHD1, SLC33A1, VPS72, IL20RB, PRICKLE3, LOC110384692, KLHL42, ADAMTSL2, ZBTB7C, RGPD2, SWSAP1, PRIM1, FTL, SUN2, PANK3, HECTD3, ILK, MOB3B, GABARAPL1, ITGA1, P2RY1, PPIG, VPS33B, SRP68, GEMIN2, THSD4, NKD1, SP110, PUM2, NR3C2, CELSR3, CMTM4, SLC16A7, GJC3, ESRP1, ERICH1, NME6, CFAP418, CCNO, P2RX1, RMC1, CYP2D6, RNPEPL1, MRPL40, ZNF627, CD177, FES, USHBP1, RNF111, AGTRAP, GPAT4, GATAD1, FLI1, ARMCX5, SFSWAP, ZNF595, CA12, ZNF557, ECI2, MRPL37, PTOV1, MPPED2, SIRT6, ZNF414, METTL2B, GTPBP6, MFAP5, MRPS30, FBXO34, MAVS, TRMT61A, MMUT, SVIL, LEMD3, ZNF440, COPS7B, ARL17B, FAM174B, LTV1, INMT, CAV2, GLIS2, CHST7, TRAPPC5, BCL2L15, RPP25, DYNC2H1, ZNF626, TMEM253, GSTZ1, TMEM115, IMMP1L, ZNF296, ADA2, ZCCHC3, PPIP5K1, MCRIP1, CHD5, WFDC2, CD96, SNTG2, CCDC120, NCBP1, ANKRD55, SPATA13, CCDC80, PHF12, B9D2, SCAF1, CNOT8, BARX2, ZSCAN16, FOXRED1, TOLLIP, SON, DMAP1, NPY1R, TBC1D22A, WASHC5, CORO1C, CPQ, BAHCC1, ZCCHC17, FAAP24, PNPLA8, DSCC1, LDHA, TES, ZNF169, COPG1, SUCNR1, RHBG, NME4, KDM5A, CENPP, TMEM185A, POGLUT1, CASR, SMG1, MSANTD2, EFNA3, ATXN7L3, DUSP1, SCNN1B, MORC4, RUFY3, LRRC14, HIPK1, IFIT1, SMC4, CPSF3, ANTXR2, FZD8, LIME1, ERVK3-1, MYZAP, UTP4, ZDHHC9, STAM, ACSS1, GLI4, CCL23, KDM4C, FARSB, SAXO6, VPS13D, INSIG2, TEAD3, NCAPG2, UBE2G1, ANKRD16, SMN1, C1R, PLOD2, NDC1, TCEAL2, RIMS3, CSTA, NXPE1, NDN, SCARF2, HOXD11, ATP2B4, FASTK, NDFIP1, DVL1, PPFIA3, CCDC142, RHPN2, BANK1, GIT1, ADPRM, YPEL3, CMTM6, DCTN1, KHNYN, CTNS, CLASRP, BBIP1, CPEB3, CHRNB1, TSR1, TMEM8B, STT3B, LHFPL2, SSH3, PSMG3, TFCP2, KRT15, CDKN3, UBN2, GCLM, SNRNP200, MEMO1, MED14, GTF2E2, G6PD, PPP1R12B, GRINA, CMTM3, POLE3, MAGED2, ITGA3, RABL2B, KDM1A, NXPE3, TRIM74, CASP4, CASP3, PLK1, MB, PTDSS1, SRSF11, PARVB, TMC6, GYS1, SREK1IP1, ZNF44, METTL18, BMP8B, FUT2, HHEX, CCDC137, INTS11, CASTOR1, AK4, SSRP1, TEFM, AFMID, DNAJC21, MUL1, TOP2A, ZDHHC3, ASH1L, LSG1, RBBP5, PIH1D2, BRCC3, MAP4K5, NDUFAF6, ATAD1, DDX3Y, CD33, CDC45, INPP5A, PCDHB13, TUSC1, AMN1, HPS6, GLIS3, NEK7, UBR4, APCDD1, THBS4, CCDC91, MPZL2, NFASC, SERPINB8, DDOST, MRPS18B, H2AZ1, ARRDC2, AAMDC, BMP5, FSAF1, NR2F1, RGCC, RBM27, PEDS1, KAZN, PLCD4, DNAJC25, PTN, MPEG1, NPFFR2, KPNA7, UBE3D, SPPL3, TFPI2, NLRP2, LRRC19, HEATR3, KANSL2, CYRIA, ARFGEF1, MYO7B, JUND, CXCL12, CYB5R2, CAND1, GFER, UNC5B, FH, PGAP4, C1orf56, MYO1G, FAM8A1, TRAPPC8, AATF, HSH2D, GOT1, WDR36, USP30, SYMPK, MAP3K4, TRAM1L1, MLPH, GLCCI1, UBE2M, TSHZ3, CLCN3, SUCLG2, CARD6, MMEL1, ELL2, IPO5, LOC107985567, SLC35G1, FAM120A, MYO5B, CCM2, EIF2AK3, CD302, WDR90, VPS13A, PSD4, FGFR1OP2, ZUP1, FRMD3, RPS5, SS18L1, PLCE1, TUBB2A, ADAT1, HOXA4, SERAC1, GK, IPO9, RCC1, ZBTB48, R3HCC1L, SERPINI1, AGFG2, FBXO25, MIA3, C2, SLC25A35, IL7R, UVRAG, ASB3, CTSZ, CLIP2, RPS6KL1, FANCE, NR2F6, SHOX, NRG4, ITPR3, POLR3A, SLC35A4, PIGR, RWDD2B, UBA2, ACYP2, ENTPD8, MIS12, MAFF, RBM4B, RCAN3, TMEM116, ELP6, SLC25A45, RPP38, F8A1, ILKAP, FTSJ1, MFGE8, GINS2, PER1, SAE1, TRIM23, LIN7C, FABP3, MTHFD2, MARF1, DALRD3, TRIM28, METTL25, TAMM41, DAGLA, MATCAP1, NEDD9, CORO1A, CSK, NPIPA3, CASP8AP2, BNIP3L, EMX1, TERF2IP, CALCOCO1, LOC102724594, DROSHA, CLSTN2, PPIL1, MOB2, RBAK, LGR4, ZNF770, PNO1, RBBP6, TBCB, HIKESHI, ZNF107, KIAA1958, SLC18B1, RSAD1, FAM24B, ARMC10, ATP1A1, ARMCX2, DLG1, ATIC, PHF21A, ERC1, CYP7B1, B3GAT3, FZD5, SLC35A2, ZNF138, USP5, ZDHHC19, SAP30BP, CRYM, COA6, FFAR4, PNPLA4, SACK1D, FBXO32, UBE2Q2, EMP1, BTNL3, WASHC2A, AK6, DNAJC28, DTYMK, DHFR, RILPL2, SCML1, ABCA8, DENND4A, ENAH, TFAP4, EIF4A1, ZNF547, AURKB, TGFBI, SIGLEC10, TXNDC5, ALK, ODF2, LDB1, SAR1B, FAM120AOS, PAOX, RALA, ACTR1B, CCSER2, NUDT21, AP4B1, CNPY3-GNMT, CDHR1, UCHL5, RNF2, EML5, ROBO1, GGA1, CHODL, PUS7L, PEX5, NPAS3, RAB38, PWWP2B, TYMS, ZFYVE28, MUC2, FAHD2B, SDK2, ANO10, GLI1, EIF2AK2, AGO3, LRRC32, ABRAXAS1, IFTAP, STK17B, BRPF1, FGFR4, TRAPPC12, SURF4, ADSS1, FOXO3B, BMP1, TTC39B, MRPS17, TMEM163, FLAD1, RAD1, RIOX1, RBM12, MTMR10, ITPRIP, THAP6, IGFBP2, IL7, PDP2, KCNA6, TMEM131L, SLCO1C1, ABHD12, BSDC1, MND1, TUBB6, STIP1, KDF1, ANKRD36B, JMY, PLAA, TRIM34, YRDC, SLC15A3, ST3GAL4, RNF40, KLK6, LEPROTL1, SEC14L1, RMP64, CZIB, SMARCD1, CIAPIN1, PTPN23, ESM1, NFKB1, SCG5, GOLIM4, WDR47, GTPBP10, C1orf198, POLR3C, BRIP1, AQP12A, POLR2D, DPH2, GIGYF2, RMI2, RLIG1, PCGF1, DRAM2, IREB2, CSRP2, SS18L2, TJAP1, PPP1R27, WHRN, FIG4, UTS2, SFXN2, EXO5, NR1D2, GPATCH2, BASP1, CLCA1, MCCC1, CPB1, AKAP11, BORCS6, SPRY4, SYNGR2, C9orf78, IPO8, PIR, APOA2, SLC18A1, ITPKA, EFNA5, TMOD3, PUS10, LIPT2, STOX1, OSCAR, PPME1, RREB1, C6orf132, ZNF652, OLFM4, WHAMM, GPATCH4, IL6ST, HINFP, OGA, SRA1, PSMA7, PAQR5, IL1R2, TNNT3, FCGBP, EFR3A, DUSP6, ANAPC4, ADGRL3, PRKAG1, POLR2J3, VMO1, GXYLT2, TEX30, TENT5C, JAG1, EPHB3, HTD2, CCDC85B, SEMA4G, SPHK2, BCO1, PI16, RPP30, RFC4, FCGR1A, AGAP3, CD3G, CPEB2, KLHL36, MUSTN1, RAB8A, CIT, FBXO4, RIN2, FA2H, ZNF593, TXK, DTX3L, CRAT, CNIH3, NCKAP1, CAPN3, PIP5K1C, DEUP1, UBXN11, SHC2, COX7A1, RSPH3, LMNB2, GIMAP1, HOXD1, BCL2L2, FBXO6, DRG2, PDXDC1, GORASP1, CUEDC2, MBOAT4, TMEM236, GRB7, RNPEP, GOLGA1, NOMO3, SH3BP1, CIZ1, MYO18A, ETAA1, ASCC3, RNF25, ZNF282, SNAPC1, TCAIM, TMF1, PSORS1C1, MAGEF1, PUM3, STARD10, SYN2, CD8B, TAPBPL, MYCBP, MGAT1, ABI2, CLIC3, SLC25A10, ABCB10, WDR18, BAZ2B, CDKN1C, SQLE, NSF, RTF1, GPX7, CMKLR1, NARF, TP53I13, BCL2L1, FGL2, PLIN3, SYT11, CIBAR1, FRMD5, KLK12, MICOS10, OCLN, KBTBD3, KMT5C, CLDN10, GCC2, LIN7A, CC2D1A, ZNF263, TDRP, MAFB, FGD4, GMFG, DMAC2, RPSA2, SHPRH, ITFG2, TLCD2, GPALPP1, ZNF512, NSFL1C, DSTYK, KCNK15, CFAP65, NUP43, MAP4K4, SDHAF4, ATF7IP, DOCK9, PSMD14, ZBED8L, SDHAF3, DKK3, BEST2, PRTFDC1, LANCL1, EFEMP1, WNT2, SLC39A13, STAMBP, GOLGA2, EPRS1, GOLGA8J, ELP3, ITGB3BP, BNIP3, JMJD6, PVALB, SPG7, RSAD2, UBE2O, LEFTY1, RENBP, DIPK1A, PIGBOS1, MTIF2, ANKS1B, PLLP, GRK6, NUP62CL, TOR2A, RNF113A, ZNF511, ERICH2, MITD1, NDUFS5, CDCA7L, EMC9, CD3D, BPNT1, B3GALT5, RUVBL2, PC, BACE2, SVBP, COA1, SNUPN, PEMT, RNF152, GTF2IRD2, ATXN7L2, SLC37A4, NXT1, BATF2, PTHLH, RAB33A, RAPGEF1, CBX7, NPL, ATG4A, CLK2, REST, LGALS9, DDX56, DGKE, VILL, IDH3A, PLS3, PALD1, MTRF1L, GGTA1, AP3D1, SMYD2, STMN1, CYBC1, SIAE, PTTG1, WARS1, MYD88, TGFB1, ATP2B1, MRRF, CLDN5, MIA2, CUTC, NLN, AP2A2, TIMM9, LPIN3, SLC35D2, SPATC1L, PAIP2B, SMARCC1, BST1, RRP12, C1orf115, BEX3, TLK1, MRPL28, HAUS1, DMKN, WRAP73, SIDT2, RFX7, ALDH9A1, SPAG1, GALNT14, MCEE, FCHO1, ADH1C, SIAH2, LAT2, SACK1H, ACP5, PIGV, LSM14A, ELOVL5, STIM2, DEFA5, EML6, FCGR2B, MAST2, PPP1R9B, CFD, PRSS12, PPM1B, FASTKD1, MBTPS2, USP9Y, MBD6, IRF3, ZC3HC1, ZNF599, TGFB1I1, CXCL11, NPRL3, ATF3, MARVELD3, SIDT1, SAMD13, HAS2, CR1L, FAM110C, MAPKAPK2, HIF1AN, TCHP, ANAPC1, ICMT, FCER2, UGT1A6, GM2A, VBP1, DST, PITX1, UBXN2B, TSTD2, GJC2, MFSD11, MED27, TMEM237, BCAS2, PLD1, ASNSD1, PEX6, CENPO, BAMBI, MAMDC4, GALNS, TYRP1, MAN1B1, FN3KRP, TMT1B, CUL2, MPND, PRR7, CHGB, LRIG2, TSSC4, NCOA1, FAM185A, TBL3, SNAI1, PLAAT1, IRF6, CHRAC1, SAV1, SLC25A40, DDX49, PIGX, RAB30, LGR6, SWI5, INTS5, ERCC8, LMOD1, UBE4B, AMIGO2, KCTD5, GMIP, ZC3H7A, MRS2, TCTN3, NR1H2, PITRM1, CHMP7, MRPS33, PLCXD1, NXPE4, CLDN12, BORCS8, DFFA, USP11, ASNS, HAUS4, PEX26, DUSP11, SLC66A2, SPECC1L, WWC3, PIDD1, RPP40, CYP3A5, SMAD6, TTLL5, CCDC25, INF2, ARB2A, STK10, TPCN1, MFSD6, TCEA1, CASKIN2, SMG5, LDAF1, HSPA13, FCHSD1, TARS3, CCDC186, GTPBP2, SLC5A1, ARHGAP21, GZMB, LOC102724023, CCDC14, ARL6, FRK, RAB27A, MANEAL, CXCL16, MXD3, IGF2, TOMM34, PINX1, TRIB1, LAMB2, PRPF6, LRP5, TXNDC12, SLC25A36, HK1, MTR, POSTN, MGAT2, NBR1, GRAMD1A, ZSCAN22, USPL1, TRUB2, ZNF468, CETN2, ARFIP2, PRR3, DOCK1, PPARD, KRAS, CHKB, TAF6, MFRP, ADIPOR2, EPS8L1, PTPRA, OIT3, SCFD2, KRR1, CRISPLD2, MSRB3, DSC2, CYB5R4, ZNF74, RBP5, CCNT2, GDPD5, MESP1, SCNN1G, CD79A, NFX1, SLC2A1, DOCK8, LRCH4, TP53I11, ITPR2, RASSF3, TIMM44, OLFM2, STOM, C15orf40, SIL1, PKMYT1, YJU2, MED25, MKNK2, ZNF496, CSTF2, CUL4A, PDS5A, GEMIN4, CYBB, UBE2F, PPARA, TIPIN, RRM2, ZGPAT, ABCA5, NTAN1, VPS9D1, PDE6B, TRAF2, EIF2B1, PRKCA, DEPP1, YARS2, ARMC1, SNX8, RBM24, CCZ1, SLC9A4, RNGTT, FADS3, PLEKHA4, CARS2, TMX1, MLST8, DYNC2LI1, ASPG, GPHRB, ZNF134, PDK4, ZNF585B, ATP13A1, ABITRAM, MAPK1IP1L, DCAF15, ARHGEF16, CRTC3, SERPINF1, MDP1, PIK3R2, F12, ZMIZ1, USP8, ATXN7L3B, MAPRE1, ZNF528, ANKRD22, POU2AF1, MAP3K12, RBM17, TRDMT1, KANSL3, OGN, NBPF14, TTC8, GPC3, TRAPPC2L, ZDHHC11B, SINHCAF, KLHDC1, AGPAT4, FASTKD2, EGR1, KLK3, PIP4P1, UNC119, TFEC, FAM177A1, KLC1, LRRFIP2, DNASE2, EEF1AKMT4, ADAM28, ACADS, XRN1, APOBEC3F, PSME4, CHTF8, USP24, RGS1, CLEC18C, LIMA1, STBD1, POLR3E, KAZALD1, SOX15, GIPC2, RUSC1, ZNF740, DDX11, CERKL, PEX10, MFSD2A, RASSF1, TTLL6, VAV3, YTHDF2, DNAJC9, USP32, DDAH1, GBP3, ABCD3, CDK7, PEX7, FLVCR2, HOXA13, TMEM91, DHX16, SLC71A1, B3GNT2, CCDC144A, VANGL1, HMGCLL1, DZIP3, WDR46, TMEM81, BTBD2, EPB41L3, MMP14, EPHA2, DXO, PGM1, TP53I3, NIBAN3, LHFPL6, YIPF1, YWHAH, PXK, CSNK2A1, SLC7A6OS, SIRT3, RPGRIP1L, RNF103, GLIPR1, RIGI, GBP1, PHKB, FLYWCH2, OBI1, FXR1, CSMD1, CD3E, PITHD1, IFT172, SEC16B, TMEM69, PNPLA6, ZNF184, FREM1, FPR1, RAD50, GOLGA8O, ZNF513, GIMAP7, NR1H4, ACSM3, GSE1, PLCB4, PARP1, GLE1, PGS1, TUBE1, AP1M1, ARSA, EGLN2, PECAM1, RSF1, CR2, STMN3, FAM20C, DNMBP, FAT4, MTURN, MYO1E, SLCO4A1, ZNF638, KLHDC9, PTPRM, MCMBP, TCEAL7, EXPH5, SOS2, U2AF1L4, CLUH, ZCCHC7, RPL8, MAP3K5, GGPS1, MEX3C, CDCA8, VPS33A, INPP5E, LMTK2, RSPRY1, RGS19, KCNS3, XK, OMA1, FANCL, C12orf43, TLDC2, LEO1, AP4M1, BBOF1, GTF2H5, ACAA1, LILRA5, TLNRD1, LDHD, RBMXL1, GRID1, EMCN, IFFO1, PEX19, LBR, DVL3, MAGED1, PGBD2, CCL13, PFKFB2, DHX32, CNEP1R1, ZNF26, MOCS2, KEAP1, TPTEP2-CSNK1E, ZNF79, LIPC, MAGEH1, RASEF, PGM2, LOC389831, NPPC, ANKRD40, MYO10, CA2, PSMD2, RNASEH2A, FOXC1, TBC1D24, HMCN1, LTB, RNF13, TUBA1B, DCP2, CDIN1, HLA-G, CD55, L2HGDH, PLEKHG5, MED29, RPUSD1, MDFIC, LANCL2, RMI1, MRPL10, SLC41A3, MAD2L1BP, TBK1, ARHGAP12, RNF138, RPL7, PTPRF, RABEP1, ANKZF1, B3GNT6, FBXO45, CCDC178, PDLIM5, CCDC146, EEF1AKMT2, LYVE1, SMG7, RBP4, PARP2, POLR1F, RBM23, TMEM184A, TMCC3, TMEM11, SORD, SMARCC2, WDR73, CDC50B, LDLRAP1, CUL7, NAT9, MRFAP1L1, TPBG, WDR5B, ARAP1, KIF2C, TP53INP2, SLC7A1, KCNK5, FUT8, FITM1, NTHL1, TCF7L2, C4orf33, POMZP3, BOC, SPINK2, SIK3, COL4A5, ALKBH5, MIDEAS, MAP2K7, RP9, H2AC25, GPATCH11, SMIM11, TMEM40, MYOZ2, CEMIP2, VDAC2, ARHGAP4, SLC75A1, RHBDD1, LONP2, ABHD14A, PPP1R11, CTTNBP2, UIMC1, SYNJ2, AREL1, C20orf204, ZNF75D, ANXA2R, GTF2H2, DPYSL3, NOP56, SERPINB5, PNPO, TSPYL4, ZSCAN9, TRIM65, MYOM1, CNDP2, HSF1, NEIL1, PTGR2, RMDN3, FOXA3, SPOUT1, CNOT2, PCLAF, TESMIN, LYRM1, SKA2, ZNF625, SFT2D3, S100A8, EIF2S2, SULF1, TEDC1, ZMYM2, NRSN2, MFSD6L, NEXN, DDB1, GEMIN8, CAB39L, CCL19, SNCA, CENPM, MXD1, TEX261, SFMBT2, DUSP26, AIM2, DOK1, ZBED8, ADORA2B, CSNK1D, LARP4, RRAGC, BRWD3, NCAPH2, ZCCHC18, GTF2A1, CYP27A1, SLC25A46, SH3KBP1, DAPK2, COL18A1, CLYBL, EPN1, COQ8A, JADE3, NUDT1, ZCRB1, MS4A7, EEIG1, GPR183, SELPLG, CTSV, PSKH1, SCAF8, FMO5, IER2, COQ7, IGF1R, SKIC8, COL17A1, IFI16, SYS1, SLC28A2, ADAMTS10, ARCN1, KIAA1143, TMIGD2, YAF2, FRY, ELP2, ZEB2, NOL3, ICAM4, CEP19, NAB1, CASP10, H2BC9, PUDP, PPCDC, GNPTAB, TAOK2, WNK1, NDST1, TMEM39A, IFRD1, GBA2, NUDT8, SYT13, ZNF264, NPNT, CHPF, WDR59, ZNF746, RABEP2, KCNIP4, TMEM129, ZDHHC8, SLC7A8, TINCR, FOXK2, ATG4B, KLHL7, ALG9, KPNB1, CCDC9, ATOH1, ST6GALNAC1, ADISSP, COL24A1, GBGT1, SMURF2, ETFDH, MELK, RAB32, TYW1, PRPF40A, PHRF1, UBE2E3, CHD9, PBK, MYADM, ABI3, SLC41A2, CHAF1A, MORN2, BEX4, UTP25, ZNF366, TMEM250, ALOX15, PPP1R18, KRT6A, CCL21, HCAR1, CNPPD1, EVI5L, KMT5A, ZFYVE1, SLC38A3, ZNF121, GNLY, LIPH, HOXB4, CIAO3, PRCP, PPM1G, DOK2, LMTK3, EXOSC4, CAMK2G, NMRK1, BIVM, CCDC93, IL4R, PRPF40B, CYTH2, OPN3, KYAT3, YIPF6, SLC71A2, MEPCE, SLC27A2, HS1BP3, FYRD1, GRPEL1, ING1, CPLX1, EGLN3, TTLL3, VAMP5, VPS37C, ZNF581, C3orf70, DKK4, GDPD3, UGT2B7, RNF125, DUOXA2, MNT, INCA1, VPS13C, SLC35E3, MFAP1, VAV1, VMAC, ANKRD27, TFB2M, EEF1B2, SARS2, TUBGCP5, NOAZFP, ZNF20, ALB, TMEM107, ARL2BP, HLF, ME3, VEGFB, ADCY7, CA9, STEEP1, GLT8D2, HEATR5B, ARHGAP8, RNF44, LARP1B, SRF, ARID5A, ADNP2, TOX3, CS, CLN6, IFT52, RASA2, RHBDF1, BCL2L14, PINLYP, PTGER3, SPARCL1, IL6R, SLC4A4, GSTM2, ZNF439, CFTR, DYNLT5, GGCT, DNAJB9, PLSCR4, SASH3, HAUS3, MUC5B, MOSPD1, FSD2, C2CD5, AKAP8, SNX32, AZGP1, CACNA2D1, KIF25, ZZZ3, GOLGA8B, SEMA6A, SCARB2, PCNX1, WBP4, USP3, ITM2A, C1GALT1, SDR39U1, VPS16, ANGEL1, GTF3C3, FTO, HENMT1, CRYBB3, PARP8, ZNF101, ZNF445, JMJD8, ACSF2, SPN, MED6, SUPT7L, UBXN7, FOSL1, PRPF19, ACAD9, ANAPC2, ATOSA, PEPD, C6orf89, ZFP62, NUDT9, MRTO4, TRIM15, TENT2, HIP1R, ZNF91, PRXL2A, SLC39A8, NAA25, ZBED1, PHETA2, SNRK, MEGF6, VMA12, RET, SPRED1, DLAT, ARHGEF40, ATF2, MXD4, CUL5, SMPD2, PHF20L1, INAVA, LRRC34, MISP3, MARVELD2, CWF19L1, EFCAB5, FBXL6, SHANK2, GUCY2C, NECAP2, RALGDS, MYL6B, MT1A, FAM120B, TCIRG1, ZNF527, CWC27, MREG, KIFC2, PLPPR2, FMNL3, RAB23, CSTF1, RYK, AKR1B10, HYAL2, RAB17, EHD1, TMEM265, HELLS, ZFP82, RCC2, FEN1, SLC6A8, ATPSCKMT, AMN, TCN2, RAB3D, METTL1, NBPF19, BAG5, CD37, PLEK2, CYP2S1, SNRNP40, ROBO2, TMEM200A, JMJD4, ZNF830, ZNF616, CCPG1, LOC102723728, ZNF793, SI, ZNF585A, TCERG1, MTRES1, BIVM-ERCC5, CCZ1B, SLC5A6, CYP51A1, MAN2C1, AAR2, BKGD, NAT10, ZNF217, F2RL1, PRXL2B, JMJD7, ZNF567, PRRC1, CISD1, UBE2H, ATF7, NCOA5, ATP6V1F, C1QL1, MPZL3, METTL21A, NR1H3, FBXW4, RABIF, GATM, RSBN1, MRPL46, BNIP2, TBC1D31, ZNF444, TACO1, MPHOSPH6, RMDN2, AQP7, IPMK, DNAJA3, ZDHHC21, C3orf62, APOL2, MORN4, IL34, NVL, PYCR1, TMEM171, RAD51AP1, PIM2, SLC35E4, CENPA, TRANK1, DPP8, HMGXB3, CXCR4, PLVAP, PLAT, CEBPZ, MAP3K21, RAB37, PARD6A, POGLUT3, DPAGT1, TNFRSF6B, PITPNM2, ARHGAP27, SLC6A19, SLC25A34, SUPT6H, DDA1, PQBP1, RUFY2, RAB4B, FCN3, SCAMP4, FBXO7, MTHFD1L, CXCL1, CFAP20, FAM117B, PAX5, MELTF, PHC1, LCA5L, ZPR1, PIAS3, NEURL4, ORAI3, H1-2, C8orf76, MTA3, MPG, VPREB3, TRPM7, KLHL21, FGF12, SMIM3, ICAM1, PPIP5K2, PCSK7, CYB561D2, PYY, DPH5, SEC31A, GGT1, LONP1, IL16, HAPLN1, SDC2, SOX4, IMPA2, TMEM268, LCMT1, TLE2, ATXN1, CINP, ITLN1, RCSD1, WARS2, SH2D4A, SMARCD2, PIGQ, APTX, PFN2, DNTTIP2, SP2, TPX2, FPGS, TIMM10B, C6orf120, USO1, GYG1, WDR77, DEF8, ARPP19, TMEM191C, STK16, CRTAP, GP1BA, CHMP4C, ACLY, SOWAHA, ZC3H12A, PARD3B, CPSF1, TOP6BL, THAP4, ABCC4, GRIPAP1, ARHGAP31, ZYG11B, CDK11A, KMT2E, SPAG9, NPIPA5, PCYOX1L, NIPSNAP3A, CCDC43, PDE8A, SETBP1, RAD54B, SLC10A3, SMIM35, IDNK, ZNF451, SEMA6D, CDK11B, STEAP1, CCNB1, LYSET, SYNPO, NUB1, ELF4, SENP7, PTGDS, BRMS1, TK2, UHRF1, B9D1, VIPAS39, TCFL5, B4GALT4, HBEGF, CIITA, PMVK, GPT, PPM1A, FAM107B, THBS3, COMT, KALRN, SCX, FGF18, CCDC47, HMCES, ANKHD1-EIF4EBP3, NT5E, CIMAP3, ZKSCAN8, NOMO1, TMEM64, ATP2C1, CDCA5, ZNF574, WIPF2, CYB5R1, SMIM8, ADD2, OSBPL10, HAUS2, BCL7C, SLC39A1, BAAT, ELMO2, RPL10L, SNRNP25, RNF208, KLF10, VSIR, SUCO, SGK3, DAPK1, EDDM13, ANKRD52, TPSB2, CDYL, POU2F1, SOX9, MINDY2, PRMT3, TOP1, RASSF8, TADA3, ZNF219, HR, ECM2, SLC27A6, BMAL2, PODXL2, CTU1, TMEM167A, NEFL, ODF2L, CENPN, AR, AKAP13, HARS1, ZSWIM3, HPS1, ASCL2, PHF19, CD53, ACOT2, CNPY4, TIMM8A

Column: 42003_2021_2024_MOESM14_ESM.xlsx-Supplementary_Data_11-Unnamed_6
Caption: an isoform. Twenty-three SNV-containing isoforms were identified that match the search criteria (Supplementary Data **11**)  Supplementary Data 11
Genes (18): UBD, MZT1, MRPL52, WDR18, MECOM, SLC39A11, HTATIP2, SDR39U1, ASXL1, BAZ1A, PRDM2, PMS2, ZG16, WRN, HLA-DPB1, RFWD3, ZEB1, GUCA2A

Column: 42003_2021_2024_MOESM11_ESM.xlsx-Supplementary_Data_8-Unnamed_6
Caption: whole-exome sequencing (WES; Supplementary Data 7). These SNVs were distributed among 1340 genes and **8**  Supplementary Data 8
Genes (416): NOLC1, ASXL1, PRSS3, NEK4, CD86, BRD3, UQCC1, BDP1, LGALS3, CD177, ADK, CCDC170, GTF3C2, CUL3, VRK1, NBN, RAB3GAP1, RNF149, PDCD4, MDH2, ATP23, GOLGA4, CDH1, FUBP1, GFPT1, GAS2L3, WDR70, TET2, GAPDH, NCOA4, CCNC, DNAAF11, APEX1, NACA, PRDX5, DHDDS, FANCC, REV1, FGGY, EXOC4, MUC20, ANGPTL4, TOPBP1, HSP90AA1, CLIP1, CCND3, CD44, PRCC, PTGES3, GLOD4, CCRL2, COG6, VPS8, CEACAM6, KDM7A, CARD19, FDFT1, PDIA6, CYC1, S100A6, CDC6, SLC29A3, GRB7, QRSL1, ARHGAP18, SND1, ATF6, COG4, MS4A12, PCTP, ATP1A1, GSDMB, RNF43, ETV6, PPWD1, GSS, CALD1, TSPAN3, SCARB1, SETD2, URI1, PREP, DDX31, NFE2L2, TMEM182, NT5C2, BAZ1A, MLF1, ARHGDIA, HIBCH, ZBTB38, EMC3, MICU2, LRBA, UPF3A, RNLS, CEACAM7, SMYD3, DEK, ARMC8, CD74, SPARCL1, COX4I1, B2M, SENP8, VCF1, ANPEP, VIM, SLC3A1, CHD7, ACSF3, SENP6, NEBL, FXYD5, TRAP1, ARHGEF10L, CEP70, FBLN2, CCAR1, ADAP1, MAX, TMEM176B, CWH43, DDX5, PKM, ALDH1L1, FASTKD3, EPHB2, SMPDL3A, ATF1, PSMB3, GNAS, HLA-C, FIP1L1, SERPINA1, SLC38A9, MAP4, NDUFB9, BRAF, HNRNPA2B1, ZNF774, PGAP3, AKAP13, PTEN, USP8, AFDN, CIDEA, TFDP2, SH3RF2, RSF1, SUZ12, CCPG1, FANCD2, PRORP, MGMT, HAUS8, DDX52, SON, NHERF4, DNASE1, TPT1, CPT1A, STX17, UQCRB, EML4, SERPINB6, HERPUD2, ISCU, SLC16A1, DBI, TNC, PDHX, PABPC1, DTL, CCDC77, WLS, AP3B1, ALDOA, DOCK8, ARFGAP2, PSIP1, RABGGTA, HSPD1, INPP5D, KRAS, IPPK, AP2B1, CFAP97, BMPR1A, GLB1, TXN2, CSDE1, NPM1, NRP1, EHMT2, PCM1, ADH1C, ELF1, EXD2, APIP, TMPRSS2, PTPRK, SQSTM1, CAMTA1, SLC44A2, NCK1, CTNNB1, EZH2, CDK5RAP3, APOL4, MGME1, WRAP53, CCNH, TRIM33, DDIT3, TFG, ACADM, PTPRR, BRD2, ENY2, FUS, NPAS2, LDHB, NUP85, HSD17B12, POLR3H, MECOM, CPSF6, PRAP1, TFB1M, SCAP, SLC1A5, ACTG1, TACC3, PATJ, SKAP1, TMEM135, CDH17, BCAS3, LIMCH1, HGD, ELF3, ENPP2, BSPRY, FAM114A2, ENO1, USP10, KMT2E, NAE1, NARS2, NSUN2, PIAS1, PRC1, L2HGDH, NCOR1, CLMN, TNFRSF1A, CTCF, AP2M1, NDUFA10, ZG16, TNFSF10, TNRC6B, GPATCH1, GPR35, SNW1, MED4, LTBP1, SLC35B1, YWHAE, PCMTD1, SEC63, FBLN1, MKRN1, ACTN1, IGLL5, SEC13, CST3, KIF20B, PERP, PSMD11, PSME2, GNL3, TACC2, STAG1, AAGAB, RHOA, NDRG1, APOL1, MSH2, IFNAR1, MKNK2, FOCAD, MRPL48, SARNP, EPHX1, PTPN11, COMMD10, RPL5, FBXO5, VIRMA, CDH11, GOLIM4, COPB2, PYGB, HSPH1, PPP1R1B, BCL2A1, EPS15, CEP164, MLH1, AOAH, ZC3H13, AQP8, TP53BP1, UACA, EXOSC9, IL20RA, DNM2, RABEP1, MTCH2, ATE1, ERBB2, RAD17, TSPAN8, UBR5, TC2N, CHD2, SFPQ, TAX1BP1, MRPL4, KLK11, COMT, PAICS, ERCC2, ATG10, EPHX2, PSMD9, TRMT11, LARP7, TP53, FN1, EIF3K, ZFR, CA1, HIBADH, AMACR, TRAF3, PPP2R2A, KYNU, RPL13, BRD9, UNC93A, GGH, PRDM2, PMS2, BCR, APOE, PML, TPM3, XPC, SLC25A32, PBRM1, RTF2, TTC27, THAP7, WRN, CDC73, FRMD4B, SMNDC1, TAF15, NISCH, HHLA2, MIPEP, HLA-A, DOCK1, FOLR1, SEC23B, EZR, RBM25, QRICH1, PPARG, KNL1, DMAC1, LYAR, ZNF695, ATR, ELL, ECH1, CNBP, CAPZB, NRG1, ANXA4, BCL11A, IL17RE, TRMT61B, PSAP, SLC39A11, TSPO, CWC25, UQCRH, CUX1, RNF216, ZEB1, NSD2, PHACTR4, CHD1L, PIBF1, SMAD2, NUBP1, MRPL18, CTSB, ZNF91, BBX, SPAG16, PFDN4

Column: 42003_2021_2024_MOESM12_ESM.xlsx-Supplementary_Data_9-Unnamed_6
Caption: Interestingly, many SNVs were found in specific isoforms for a given gene. Of the 150**9**  Supplementary Data 9
Genes (36): COPB2, SPAG16, CD74, MED4, CA1, MSH2, PKM, SUZ12, TMEM176B, UQCRB, NCOA4, SNW1, NACA, YWHAE, SND1, ADK, B2M, TRMT11, RPL5, ACTG1, EPS15, DEK, ARHGAP18, MICU2, FUS, PABPC1, ALDOA, TAX1BP1, HLA-C, TFDP2, GMDS, HSPD1, RBM25, APIP, ARHGDIA, VRK1

Column: 42003_2021_2024_MOESM15_ESM.xlsx-Supplementary_Data_12-Unnamed_6
Caption: our dataset may be involved in the pathological progress of colon cancer (Supplementary Data **12**)  Supplementary Data 12
Genes (259): SPARCL1, ELF1, TSPAN8, FBLIM1, KYNU, FDFT1, GNAS, HACD1, SVOPL, PSMB1, AMACR, VCF1, USP10, TTC27, EPS8L3, MLH1, KMT2E, NAXE, HLA-B, PTPRK, BARD1, HAUS8, EPHX2, NDUFC2, KNL1, HTATIP2, ATP1A1, GPR35, FGGY, TACC3, ETV6, ACADM, ALDH1L1, MTAP, ATR, DDOST, CST3, WIPI1, LMBRD1, VPS8, HINT3, PSMD9, LRBA, BMP4, HDHD5, WLS, TMEM176B, STARD3, SKAP1, BRCA2, DMAC1, SLC2A4RG, POLE4, ERBB2, PLBD1, PAMR1, WRAP53, GSTP1, KRAS, ETV1, EFNA1, BUB1B, MSLN, BSPRY, GGH, YAE1, ELL, MRPL9, SEC23B, SON, ANGPTL4, GPATCH1, SCNN1A, LRRC34, TPMT, CTSB, HADHA, SMYD3, CEP164, RAB3GAP1, VPS53, DHX37, TNS4, IFITM1, BCR, DBNDD2, COMMD10, TAX1BP1, RIOK1, SCEL, SDHAF2, PATJ, KRT19, TET2, CCZ1, CUX1, KXD1, MAP4, PSMB7, CDH11, CCDC6, SLC38A9, PRR15, PPA2, BMPR1A, EML4, CARS1, LAD1, TBC1D17, CCN2, BDP1, TRAF3, HEXB, FUCA2, TRIM33, PHACTR4, ZFR, AKAP13, MUC13, WBP1L, PSMD13, IGLL5, NTAN1, CCDC170, ZNF91, PRORP, HSPD1, WRN, CDA, SLC44A4, APIP, SERPINA1, GSTO2, ATF6, CTSC, MMAB, ARHGEF10L, EIF3F, RBM47, PMS2, CD44, ECHS1, CD52, ALDOA, COMT, HLA-C, NIPBL, SCAP, COG6, MDH2, SUZ12, RNF43, NTAQ1, RAD54B, HES4, PABPC1, PML, CASP8, NACA, NDUFV2, TSC1, TUBD1, CLIP1, SFT2D1, BAG1, BDH2, KLRC3, FAAP20, TTC13, GSDMB, BRCA1, ATPAF1, RPL5, SLC22A16, TP53, KDM5A, ACSF3, RBM25, PTEN, HSD17B12, SND1, DNASE1, RPAIN, MAX, APOE, IL20RA, ASAH1, RBX1, PTPRR, CMPK1, HERPUD2, CNPY3, DPYD, GDF15, GADD45GIP1, GNL3, YWHAE, CYBA, SETD2, TNC, EZR, UNC93A, SFPQ, USP8, MTMR2, CCRL2, GSTO1, IFITM2, GSPT1, ALKBH3, SDHB, TMPRSS2, CDH17, PRDX5, IFT80, UQCC3, RAD17, PCM1, EZH2, HLA-DQB1, BRAF, HEATR1, RABGGTA, PSMF1, CTSS, FBXO5, KIF20B, PSPH, NARS2, NCKAP5, ETFB, SPCS1, SLC29A3, HLA-A, EIF3D, MRPL10, SLAMF1, PCMTD1, AS3MT, PDHX, MRPS7, REV1, PYGB, ISG15, ERCC2, MLF1, NBN, GTF3A, AOAH, TPM3, FN1, SCARB1, HLA-DRB1, NDUFA10, HLA-DQA1, SOD2, L2HGDH, EPHX1, TSPO
